Paper: PMC12175357
Source: Rummagene, which extracts columns of genes from supplementary tables. Genes are given as human symbols even where the study used another organism, and not in the table's order.

Column: 13098_2025_Article_1786.nxml-Table_4-Unnamed_0
Genes (6): HSPA1B IGF1R NFKB1 RB1CC1 RET RIGI

Column: 13098_2025_1786_MOESM2_ESM.docx-3-mRNA
Genes (5): IGF1R NFKB1 RB1CC1 RET RIGI
